Paper: PMC10866993
Source: Rummagene, which extracts columns of genes from supplementary tables. Genes are given as human symbols even where the study used another organism, and not in the table's order.

Column: 41467_2024_45519_MOESM10_ESM.xlsx-Raw_data-Unnamed_5
Genes (161): FBLN1 STOM HRG CSNK1A1 TRIM21 S100A7 A2M C8A FCN3 C1QB ITIH2 PROS1 SLC2A1 APOA4 CDC42 APOE DAZAP1 IGFALS LRG1 ANXA2 ORM2 SERPINB3 ITIH4 PRDX2 ITIH1 AHSG ITGAM LTF PRDX1 ALOX5 MPP1 RETN EPB42 SBSN CLU SERPINA4 CPN2 EPB41 GC HNRNPL TMOD1 CP ACTA1 ZC3HAV1 HPX ZNF189 PSMA2 KEL APOB DEFA1B F2 CSNK2B LOC110384692 PURA FN1 C1S DCD IGLL5 SPTB CTSG HSPA6 DYNLL1 ADD1 C8B YWHAE PLG AP2M1 APOA2 APOD A1BG SELENBP1 CAT HSPA2 SPRR2B CAPNS1 ADD2 PRG2 VTN AP2B1 LMNB1 RAC1 APOA1 C4BPB EPX VAC14 HBD CFH CETP HPR DMTN SERPINC1 PROZ CA1 AGO2 SERPIND1 S100A8 ITGB2 HBA1 TUBA4A CFB PTBP1 GSN DSG1 C7 SAA2-SAA4 LPA ANK1 RAB10 SERPINA6 PON1 F11 TF C1QC SERPINA1 C5 TXN RHOA C1QA C8G HSPA1B CFP PSMB5 TPM3 HSD17B4 CSNK2A1 APOL1 KRT13 C1R DHX9 DHX15 FGG CD59 MIB1 SLC4A1 SYNCRIP SERPING1 AGT LBP CSNK2A2 C4B C6 DSP HABP2 AMBP C3 S100A9 RAB1B PSMB1 TPM1 HSPA8 HP APOH GAPDH ITIH3 F9 PIP4K2A HBB ACTB H3-3B C9 AP2A1
